Paper: PMC5706417
Source: Rummagene, which extracts columns of genes from supplementary tables. Genes are given as human symbols even where the study used another organism, and not in the table's order.

Column: 12920_2017_309_MOESM1_ESM.txt--FLAGS
Caption: Unfortunately, the original article [**1**]  This table lists the five datasets used in this study, and the genes that made up each dataset. The first row in the table shows the names of the datasets referred throughout the manuscript, and each column contains the list of genes, referred to by their official gene symbol (TXT 220 kb)
Genes (100): ABCA13, ABCA4, ABCA7, ADGRV1, AHNAK, AHNAK2, AKAP13, ALMS1, ANK3, APOB, ASPM, BRCA2, BSN, CDH23, CELSR1, CMYA5, COL6A3, COL7A1, CSMD1, CUBN, DNAH1, DNAH10, DNAH11, DNAH17, DNAH2, DNAH3, DNAH5, DNAH7, DNAH8, DNAH9, DST, DYNC2H1, EPPK1, FAT1, FAT2, FAT3, FAT4, FBN3, FCGBP, FLG, FRAS1, FREM2, HELZ2, HERC2, HMCN1, HRNR, HSPG2, KMT2C, KMT2D, LAMA1, LAMA2, LAMA3, LAMA5, LRP1, LRP1B, LRP2, MACF1, MDN1, MKI67, MUC16, MUC17, MUC2, MUC5B, MYO15A, MYOM2, NEB, OBSCN, PCLO, PCNT, PDE4DIP, PKD1, PKD1L1, PKHD1, PKHD1L1, PLEC, RNF213, RP1L1, RYR1, RYR3, SACS, SPTBN5, SRRM2, STAB1, STAB2, SYNE1, SYNE2, TACC2, TEP1, TG, TTN, UBR4, USH2A, UTRN, VPS13B, VPS13C, VPS13D, VWF, XIRP2, ZAN, ZFHX3

Column: 12920_2017_309_MOESM1_ESM.txt--WES
Genes (281): AAGAB, AARS2, ABCA4, ABCC9, ABCD4, ACAD9, ACO2, ACTB, ACTG1, ACTG2, ADCY5, ADK, AFG3L2, AGK, AIFM1, AKT1, AKT3, ALG13, ALG8, ANGPTL3, ANO3, AP4B1, AP4E1, AP4S1, APOE, ARHGAP31, ARID1A, ARID1B, ASAH1, ASPM, ATP13A2, ATP1A3, ATP2B3, BAG3, BANF1, BLOC1S6, BOLA3, BPNT2, BSCL2, C19orf12, CACNA1S, CAPN3, CARD14, CASK, CAV1, CCDC78, CCDC8, CCDC88C, CD27, CD59, CDHR1, CEP135, CEP152, CHST8, CIZ1, CLIC2, CLN6, COCH, COL14A1, CPLANE1, CRB1, CSF1R, CTC1, CUL3, CUL7, CYP1B1, CYP24A1, CYP26C1, CYP4V2, DDOST, DDX11, DES, DGAT1, DGKE, DHDDS, DHODH, DHTKD1, DLX5, DNAAF5, DNAJB6, DNAJC5, DNAJC6, DNMT1, DPAGT1, DST, DYNC1H1, EFHC1, EFTUD2, ELOVL4, EPS8L3, EVC2, EXOC4, EXOSC3, EXPH5, EZH2, FA2H, FADD, FAM20A, FAN1, FARS2, FGD1, FLNC, FLVCR2, FUS, GATA1, GATA4, GATAD1, GBE1, GCDH, GLB1, GNAI3, GNAL, GPR179, GPSM2, GRM1, GRN, GUCY2C, HDAC8, HERC2, HOXC13, HPSE2, HSD17B4, HYDIN, IDH1, IFITM5, IGSF1, IL10RA, INPPL1, KAT6B, KCND3, KCNJ11, KCNJ13, KCNQ2, KCNT1, KCTD7, KIF11, KIF1A, KIF22, KIF7, KLHL3, KMT2A, KMT2D, LARS1, LHCGR, LMNA, LOXHD1, LRBA, LRIT3, LTBP2, LZTFL1, MAFB, MASP1, MCM4, MEGF10, MFF, MPL, MPV17, MTFMT, MTO1, MTOR, MTRFR, MVK, MYBPC1, MYOC, NCSTN, NDUFB3, NDUFS8, NIN, NMNAT1, NNT, NOTCH2, NSUN2, ODAD1, OFD1, PACS1, PDE4D, PDGFRB, PFN1, PGM1, PIEZO1, PIGA, PIGL, PIGO, PIGV, PIK3CA, PIK3R2, PKHD1, PLA2G4A, PLA2G5, PLCB4, PLCG2, PNPT1, POC1A, POLR3A, POLR3B, POMGNT2, PRKCG, PRPH2, PRRT2, PSMC3IP, PTH1R, PTPRC, RAB33B, RAD51, RBM10, RBP4, REEP1, RIPK4, RMND1, ROGDI, RP1, RP1L1, RSPH9, RTN2, RYR1, SACS, SDCCAG8, SERAC1, SETBP1, SF3B4, SKI, SLC16A2, SLC26A3, SLC29A3, SLC40A1, SLC52A2, SLC52A3, SLC5A7, SLC6A3, SLCO2A1, SLX4, SMAD4, SMARCA2, SMARCA4, SMARCB1, SMARCE1, SNAP29, SNRNP200, SOD1, SORL1, SPG11, SPR, SRCAP, SRP72, ST3GAL3, ST3GAL5, STAT1, SUCLA2, TCF4, TCTN3, TECPR2, TECR, TFG, TGFB2, TGM6, THRA, TK2, TMEM231, TMEM38B, TRAPPC9, TREM2, TRPV3, TRPV4, TSPEAR, TTN, UBE3B, UBQLN2, UPF3B, UQCRC2, USH1C, UVSSA, VCP, VPS13A, VPS35, WDR19, WDR35, WDR45, WDR62, XRCC2, ZBTB24, ZNF141

Column: 12920_2017_309_MOESM5_ESM.txt--Gene
Caption: The additional files were included incorrectly. The correct additional files 1, 2, 3, 4, **5**  A table showing a comparison of dN/dS ratio between the values we reported with our calculation (see manuscript for methodology), versus a previously published result of a gene set (refer to reference [31] in the manuscript). The results between the two methodologies were highly consistent. (TXT 692 bytes)
Genes (26): AGTR2, ARHGEF6, ATP6AP2, CCDC22, CLIC2, CNKSR2, FRMPD4, HCFC1, HUWE1, IGBP1, KLF8, MAGT1, MAOA, NAA10, NEXMIF, NLGN3, PTCHD1, RPL10, SHROOM4, SRPX2, SYN1, ZCCHC12, ZDHHC15, ZNF41, ZNF674, ZNF81
